Paper: PMC6158817
Gene lists read by software from the paper's tables and supplementary files (Rummagene). Names were converted to human gene symbols, whatever the organism studied; row order is not kept.

Column: 12885_2018_Article_4821.nxml--Mutated_gene
Caption: BRCA1 (34 cases, 56.6%) followed by BRCA**2**  Mutations in breast cancer risk genes and number of positive diagnostic criteria for gene testingBRCA1BRCA2CHEK2NBNRAD51CRAD51DPALB2ATMOverall
Genes (8): ATM, BRCA1, BRCA2, CHEK2, NBN, PALB2, RAD51C, RAD51D
